Gene lists read by software from the paper's tables and supplementary files (Rummagene). Names were converted to human gene symbols, whatever the organism studied; row order is not kept.

Genes (1549): A2M, ABCA6, ABCD4, ABCG4, ABHD10, ABRACL, ACAD9, ACADSB, ACBD4, ACBD6, ACKR1, ACKR5, ACSL3, ACSL5, ACTG1, ACTL7B, ACY1, ADAM20, ADAMTSL3, ADAMTSL4, ADCY9, ADGRG1, ADM5, ADO, AFMID, AGAP1, AGAP3, AGAP4, AGAP9, AGTPBP1, AKAP9, AKIRIN1, AKR1B15, AKTIP, ALX3, ALYREF, AMDHD1, AMIGO1, AMT, AMZ1, AMZ2, ANAPC2, ANKEF1, ANKFY1, ANKHD1-EIF4EBP3, ANKRD18B, ANKRD23, ANKRD61, ANKRD62, ANKRD9, ANKS4B, ANKS6, ANO5, ANO7, ANTXR2, ANXA6, AOC2, AP1G1, AP2M1, AP3B2, APIP, APOBEC3G, APOBEC4, APPL2, AQP1, ARHGAP12, ARHGEF12, ARHGEF15, ARID2, ARID3B, ARL14EP, ARL15, ARL17B, ARL6IP1, ARL6IP4, ARL6IP5, ARLN, ARMC10, ARMCX1, ARNT, ARNT2, ARPIN-AP3S2, ARRDC1, ASB13, ASB14, ASIC3, ATAD1, ATAD2, ATAD5, ATE1, ATF2, ATF4, ATF6B, ATG3, ATG4B, ATL1, ATMIN, ATN1, ATP5F1A, ATP5IF1, ATP5ME, ATP5MJ, ATP5MK, ATP5PB, ATP5PD, ATP5PO, ATP6AP2, ATP6V0A2, ATP6V0B, ATP6V0E2, ATP6V1A, ATP6V1B2, ATP6V1E1, ATP7A, ATP9B, ATRIP, ATXN2, ATXN2L, ATXN7L1, ATXN7L2, ATXN7L3B, AUTS2, AZI2, B3GALT9, B3GLCT, B3GNT2, B3GNT5, B3GNT8, B4GAT1, BAG4, BBS10, BCAS2, BCL9L, BCLAF3, BDH1, BDP1, BEAN1, BEGAIN, BEST1, BEX1, BEX3, BICD2, BIN3, BLID, BLOC1S3, BLVRA, BMS1, BOD1, BRAF, BRICD5, BRMS1, BRSK2, BSN, BTBD18, BUD13, C10orf62, C11orf68, C12orf56, C12orf75, C15orf62, C16orf54, C16orf86, C16orf96, C18orf54, C1GALT1C1, C1QB, C1RL, C20orf203, C21orf140, C2CD3, C2orf92, C4orf46, C4orf54, C5AR1, C6orf136, C8orf33, CAB39, CACNA1A, CALM1, CALM2, CAP1, CARM1, CARNMT1, CATSPER2, CBFA2T3, CBLL2, CC2D1A, CCDC112, CCDC120, CCDC125, CCDC136, CCDC14, CCDC159, CCDC175, CCDC183, CCDC186, CCDC38, CCDC57, CCDC66, CCDC68, CCM2, CCNE2, CCT3, CCZ1B, CD302, CD47, CD5, CDK12, CDK5R2, CEL, CELA2B, CELF3, CEMP1, CEP162, CEP19, CEP20, CEP43, CEP83, CEP89, CEP95, CES3, CFAP299, CFAP43, CFAP54, CFAP92, CFB, CFI, CFL1, CFL2, CGGBP1, CHCHD7, CHD2, CHD9, CHIC1, CHML, CHMP1B, CHRM2, CHURC1, CIITA, CIMIP6, CISD1, CISD2, CIZ1, CKAP5, CLCF1, CLDN20, CLDN34, CLEC17A, CLEC5A, CLIC4, CLK2, CLPB, CLUH, CMBL, CMPK1, CMTR2, CNEP1R1, CNNM2, CNNM3, CNNM4, CNOT7, CNPY1, CNST, CNTN2, CNTNAP4, COA3, COA5, COA7, COG1, COG5, COG7, COL28A1, COMMD3, COPRS, COPS4, COPS5, COX4I1, COX5A, COX5B, COX6B1, COX6C, COX7A1, COX7B, COX8A, CPSF4L, CPTP, CRACR2B, CREBRF, CRPPA, CSE1L, CSGALNACT2, CSNK2A3, CTC1, CTDSPL2, CTSO, CTXN3, CUL5, CWC22, CWF19L2, CYB561A3, CYC1, CYGB, CYP2U1, CYRIA, CYSLTR1, DCAF13, DCAF5, DCAF6, DCLK2, DCP1B, DDOST, DDR1, DDX19A, DDX28, DDX31, DDX39B, DDX3X, DDX42, DEAF1, DENND1B, DENND2B, DENND4B, DENND6B, DHTKD1, DIAPH2, DIPK2A, DIRAS1, DLG4, DLG5, DLGAP3, DLL1, DMAP1, DMRT2, DMWD, DMXL1, DNAAF10, DNAH10, DND1, DNHD1, DNLZ, DOLPP1, DPH7, DPYD, DRAP1, DRG1, DSTN, DTD1, DUSP18, DUSP7, DUSP8, DYNAP, DYNC1LI1, DYNLT3, E2F6, EEF1A1, EEF1E1, EFCAB12, EHMT2, EID1, EID2, EIF1AX, EIF3K, EIF3M, EIF4ENIF1, EIF6, ELOC, ELP5, EMB, EML5, EML6, EMSY, ENDOV, ENKD1, ENO4, ENOPH1, EP400, EPB41, EPHB1, EPRS1, EPS15L1, ERCC6, ERCC6L2, ERO1A, ERV3-1, ERVFRD-1, ERVH48-1, ERVW-1, ESD, ESRRA, ETAA1, EXOC7, EYS, EZHIP, FAAP100, FAM131A, FAM133B, FAM149B1, FAM169A, FAM174A, FAM180B, FAM186A, FAM187A, FAM199X, FAM217B, FAM219B, FAM220A, FAM222B, FAM228B, FAM234A, FANCA, FANCF, FANCG, FAU, FAXDC2, FBLL1, FBRS, FBXL7, FBXO22, FBXO33, FBXW5, FCHO2, FEM1B, FES, FGD6, FGFRL1, FKBP11, FKBP2, FLYWCH2, FMN1, FN3K, FNBP1, FNIP1, FNTB, FOLR2, FOXK1, FSAF1, FSBP, FSCN2, FSIP2, FUNDC2, FUT1, G3BP2, GABPA, GABRB2, GAD1, GALK2, GALNT11, GALNT9, GAN, GARIN1A, GATD1, GCNT1, GCNT7, GET3, GGN, GHITM, GIGYF2, GIT2, GLO1, GLRX, GLRX5, GNA12, GNAI1, GNB3, GNE, GNG2, GNL1, GNPDA2, GNRH1, GOLGA4, GOLGA8R, GOLGA8S, GOLGB1, GOLM1, GPAA1, GPATCH4, GPATCH8, GPD1L, GPM6A, GPR156, GPR171, GPR85, GPRASP1, GPRASP2, GPRASP3, GPT, GPX4, GRIK2, GRIN3A, GRINA, GRM6, GRPEL2, GSAP, GSTA4, GTF2A2, GTF2B, GTF2IRD2, GTPBP3, GTPBP8, GXYLT1, H2AZ1, H2BC4, HAPSTR1, HAX1, HEATR4, HELZ, HEXD, HID1, HIGD2A, HILPDA, HINFP, HINT2, HIPK4, HLA-DMB, HNRNPK, HPGD, HSBP1, HSD3B1, HSPA13, HSPA4, HSPBAP1, HTR2B, HTR7, HTT, HYOU1, HYPK, ICE1, IFIT5, IFITM1, IFT122, IGDCC3, IGFLR1, IGHMBP2, IGIP, IHO1, IKZF1, IKZF4, IL20RB, IL6R, ILF2, IMP4, IMPA1, INF2, INKA1, INPP5B, INPP5D, INPP5F, INPP5J, INPP5K, INSIG2, INTS1, INTS11, INTS3, IP6K3, IPO4, IPO7, IRF1, IRF2BP1, IRF9, ISCA1, ISCU, ITFG2, ITGA1, ITGB3, ITGB3BP, ITGBL1, ITSN2, JAGN1, JMY, JPT1, JTB, KANTR, KAT6B, KATNA1, KBTBD3, KBTBD6, KCMF1, KCNIP1, KCNK12, KCTD3, KCTD6, KDM2A, KDM4B, KDM6A, KDM6B, KIAA0040, KIAA0408, KIAA1143, KIAA1328, KIAA1586, KIF13B, KIF27, KIF4B, KLHL2, KLHL6, KLHL9, KMT2B, KMT2D, KPNA5, KRT222, KRTCAP3, KSR2, L1CAM, L1TD1, L3MBTL1, L3MBTL4, LAGE3, LAMA5, LAMP1, LARP4, LBH, LBX2, LCLAT1, LCOR, LDLRAP1, LDOC1, LEAP2, LEMD2, LENG8, LEO1, LIN54, LIPJ, LMTK1, LMTK3, LOC122539214, LRBA, LRCH3, LRIG2, LRP12, LRPPRC, LRRC37A3, LRRC3B, LRRC56, LRRK2, LRSAM1, LSM3, LYPD5, LYRM4, LZTFL1, MAB21L3, MAD2L1BP, MAF, MAFK, MAGEA8, MAGEF1, MAGI2, MAN1A2, MAN2A2, MAOA, MAP3K3, MARF1, MARVELD3, MATCAP2, MAU2, MBD5, MBD6, MCRIP1, MCRS1, MCTS1, MDM4, MEA1, MECP2, MED14, MED28, MED6, METTL15, METTL9, MFF, MFN1, MGA, MGAM, MGAM2, MICAL3, MICOS13, MICU2, MIEF2, MIER2, MIF, MINDY3, MINK1, MIPOL1, MKKS, MLKL, MMADHC, MMS19, MOAP1, MORC4, MORF4L1, MOV10, MPC2, MPDU1, MPHOSPH8, MPP3, MRFAP1L1, MROH1, MRPL16, MRPL24, MRPL35, MRPL36, MRPL38, MRPL42, MRPL44, MRPL49, MRPL54, MRPL55, MRPL57, MRPL58, MRPS12, MRPS18B, MRPS22, MRPS26, MRPS5, MRPS7, MRTFA, MRTFB, MSRA, MSRB2, MSS51, MTCL2, MTDH, MTHFR, MTLN, MTM1, MTMR10, MTMR6, MTUS2, MVB12B, MYBPC1, MYL12B, MYO18A, MYT1, MZT2B, N4BP2L2, NAA16, NAA38, NABP2, NACAD, NADSYN1, NAF1, NAGA, NAGS, NAP1L2, NAP1L3, NAPB, NAPSA, NAT10, NCAM2, NCOR1, NCOR2, NCR3LG1, NDN, NDOR1, NDUFA1, NDUFA11, NDUFA2, NDUFA5, NDUFA6, NDUFAF4, NDUFB10, NDUFB3, NDUFB9, NDUFC2, NDUFS4, NECAP2, NEDD8, NELFB, NEMF, NET1, NEU1, NFAM1, NFASC, NFIC, NFKBID, NFXL1, NGRN, NHS, NIF3L1, NIPBL, NIPSNAP1, NKAPD1, NLGN2, NLRC5, NME1, NME9, NOC2L, NOD1, NPAT, NPEPPS, NPFF, NPIPA1, NPIPA8, NPIPB2, NPIPB5, NPIPB8, NPM1, NRBF2, NRG2, NRIP1, NRIP3, NRM, NSDHL, NSG2, NSUN3, NUDCD2, NUDT12, NUDT21, NUDT22, NUDT5, NUMB, NUTM2D, NUTM2F, NXN, NXPH4, OBI1, OGA, OLA1, OR1K1, ORC3, OSGIN2, OTULINL, OXER1, OXR1, OXTR, PABIR3, PACS1, PAFAH1B2, PAIP1, PAK1IP1, PAPOLB, PARP1, PARP15, PARS2, PARVB, PBOV1, PBX1, PBX2, PCDH12, PCDH18, PCDHA2, PCDHA5, PCDHA9, PCDHB9, PCDHGA12, PCDHGA5, PCDHGA7, PCDHGB3, PCDHGB6, PCDHGC5, PCF11, PCGF3, PCGF5, PCMT1, PCP4L1, PCSK7, PCYT1A, PCYT2, PDF, PDHB, PDSS1, PDXP, PDZD9, PEDS1, PEX11A, PEX26, PFDN5, PGA4, PGA5, PGAM1, PGAM2, PHB2, PHC3, PHF6, PHF8, PHIP, PHLDB3, PIANP, PIK3CD, PIK3R4, PINK1, PJA2, PJVK, PKDREJ, PKIG, PKMYT1, PLAGL2, PLCD3, PLCL2, PLEKHM1, PLIN5, PLRG1, PLXNA3, PLXNB2, PLXNB3, PMM2, PNISR, PNKD, PNMA6F, PODXL2, POGZ, POLD4, POLE, POLR2A, POLR2K, POLR2M, POM121, POP7, POTEI, POU5F2, POU6F1, PPA1, PPA2, PPCDC, PPCS, PPFIA3, PPFIA4, PPFIBP2, PPIG, PPM1E, PPP1CC, PPP1R2, PPP1R35, PPP1R3E, PPP2R2A, PPP2R2B, PRC1, PRDX2, PRDX5, PRELID1, PRELP, PREPL, PRKACB, PRKAG1, PRKAR1B, PRKD1, PRNP, PROB1, PROCA1, PRPF3, PRPF40A, PRRC2A, PRRT2, PRSS48, PSAPL1, PSENEN, PSMA5, PSMB4, PSMB6, PSMC2, PSMC3, PSTK, PTCH1, PTCHD4, PTDSS1, PTPA, PTPN1, PVRIG, PWP1, PWWP3A, QTMAN, R3HDM2, RAB11B, RAB1A, RAB43, RADX, RAET1G, RANBP6, RAPGEF6, RASGRP4, RBAK, RBCK1, RBKS, RBM33, RBM4B, RBMXL1, RBPJ, RBPMS, RC3H1, RDH16, REEP5, RELN, REPIN1, REPS1, RFESD, RFK, RFX1, RGL4, RGSL1, RHOF, RICTOR, RIMS2, RMDN1, RMI1, RMND1, RMP64, RNASEK, RNF123, RNF139, RNF152, RNF34, RNF41, RNF44, RNF5, ROMO1, RPAP2, RPE, RPL10A, RPL11, RPL13, RPL13A, RPL17, RPL22L1, RPL23, RPL26, RPL27, RPL32, RPL35, RPL36A, RPL36AL, RPL37A, RPL4, RPL41, RPL7, RPL7A, RPL8, RPN1, RPRD1A, RPS10-NUDT3, RPS12, RPS14, RPS15A, RPS18, RPS19BP1, RPS21, RPS24, RPS8, RPTOR, RRAGA, RRS1, RSL24D1, RTCA, RTL5, RTN4RL1, RTP5, RUBCN, RUFY2, RWDD2B, RXRB, RYR3, S100A1, S1PR3, SACM1L, SALL2, SAMD4B, SANBR, SAP18, SAR1B, SCAF1, SCAF8, SCAMP4, SCG5, SCGB2B2, SCHIP1, SCIMP, SCN1A, SCRT2, SCUBE2, SDHAF1, SDHAF4, SDHB, SDHD, SEC11C, SELENON, SELENOT, SELENOW, SEMA4A, SEMA4B, SEMA6B, SEMA6C, SENP2, SEPTIN14, SEPTIN2, SEPTIN8, SERINC2, SERINC4, SERP2, SETD1B, SETD2, SETD3, SETD5, SETDB2, SETMAR, SEZ6L2, SF3A2, SFT2D1, SFXN1, SH2B1, SH3GL1, SH3PXD2B, SHANK1, SHANK3, SHISA9, SHMT2, SHOC1, SHPRH, SIGLEC15, SIMC1, SIN3B, SIRAL1, SIRPB2, SKI, SLBP, SLC12A6, SLC16A14, SLC16A4, SLC25A30, SLC25A4, SLC25A46, SLC26A6, SLC31A1, SLC35E2B, SLC38A10, SLC60A2, SLC71A1, SLC7A7, SLC8A1, SLC9A6, SLC9A9, SLFNL1, SLIRP, SLITRK5, SLX4, SMARCA4, SMARCC1, SMC2, SMG1, SMG7, SMG8, SMIM10, SMIM12, SMIM13, SMIM15, SMIM29, SMIM30, SMIM32, SMYD4, SNAI3, SNAPC4, SNCG, SNED1, SNRK, SNRNP25, SNRPB, SNX12, SNX33, SOCS3, SOCS6, SOD1, SP7, SPAAR, SPACDR, SPATA31F1, SPATA31G1, SPATC1, SPATS2, SPDYE1, SPIN2B, SPINDOC, SPINK6, SPINT2, SPIRE2, SPMIP2, SPRN, SREK1, SRGAP2B, SRGAP3, SRP72, SRP9, SRRM2, SRRM3, SRRM4, SRRM5, SSB, SSH2, SSR2, SSTR2, ST6GAL2, STARD5, STAT6, STH, STIMATE-MUSTN1, STMN1, STOX1, STRC, STT3B, STX16, STX5, STXBP1, SUCLA2, SUFU, SULT1A2, SULT4A1, SUMO1, SUMO2, SUMO3, SUN1, SUPV3L1, SUZ12, SVEP1, SVIP, SYCP3, SYMPK, SYN3, SYNCRIP, SYNGAP1, SYNPO2, SYTL3, SZT2, TAF1D, TAF3, TANC2, TANGO2, TARS3, TAS2R30, TASOR, TBC1D10C, TBC1D16, TBC1D2B, TBC1D8, TBC1D8B, TBC1D9B, TBCC, TBCK, TBKBP1, TCAIM, TCEAL1, TCEAL7, TET3, TFDP1, THAP2, THAP6, THAP9, THNSL1, THTPA, TIAL1, TIGD2, TIMM10, TIMM17A, TIMM22, TIPRL, TK2, TLCD3A, TLK1, TLR9, TMC2, TMEM120B, TMEM141, TMEM14B, TMEM151B, TMEM158, TMEM161B, TMEM167A, TMEM170B, TMEM182, TMEM184B, TMEM203, TMEM212, TMEM222, TMEM240, TMEM250, TMEM42, TMEM45A, TMEM50B, TMEM52B, TMEM60, TMEM68, TMEM94, TMEM9B, TMLHE, TMTC3, TNFRSF10C, TNFRSF10D, TNIP2, TNRC18, TOMM5, TOMM70, TONSL, TOP1, TOPORS, TOR4A, TP53I11, TPBGL, TPCN1, TPCN2, TPGS1, TPRN, TRA2A, TRAF6, TRAK1, TRAM1L1, TRAPPC2B, TRAPPC6B, TRAPPC9, TRH, TRIM13, TRIM23, TRIM26, TRIM33, TRIM37, TRIM56, TRIM8, TRIP12, TRMO, TRMT10C, TRMT44, TRPC1, TRRAP, TRUB1, TSC1, TSC2, TSEN15, TSHZ1, TSLIG3B, TSPAN18, TSPAN3, TSPYL1, TSPYL6, TSSC4, TSSK4, TUBB2A, TUBB3, TUFM, TUG1, TUSC1, TUT4, TVP23B, TWF2, TXNDC11, TXNDC17, TXNRD2, TYW2, TYW3, U2AF1, UAP1L1, UBA52, UBALD2, UBAP1L, UBB, UBE2F, UBE2N, UBE2V2, UBL5, UBL7, UBLCP1, UBN2, UBR1, UBXN1, UBXN2A, UBXN2B, UGP2, UHRF2, UMAD1, UNC45A, UNC50, UNC5D, UNC80, UPF2, UQCR10, UQCRB, UQCRFS1, UQCRH, UQCRHL, UQCRQ, USP12, USP25, USP32, USP44, USP49, USP7, UTP14C, VAMP7, VBP1, VCF2, VCPIP1, VDAC1, VIRMA, VIT, VKORC1L1, VN1R1, VPS13C, VPS16, VPS37C, VPS4B, VPS54, VPS72, VPS8, WDFY2, WDHD1, WDPCP, WDR24, WDR41, WDR5B, WDR73, WDR93, WFIKKN1, WNK2, WSB2, WWP2, XKR4, XKR6, XKR7, XPOT, YAE1, YEATS2, YEATS4, YIPF5, YME1L1, YPEL5, YWHAQ, ZACN, ZBED11, ZBED5, ZBED6, ZBED8, ZBED8L, ZBTB20, ZBTB33, ZBTB35, ZBTB6, ZC3H11D, ZC3H4, ZCWPW2, ZDHHC18, ZFAND4, ZFHX2, ZFP1, ZFP3, ZFP41, ZFP57, ZFP62, ZFPM2, ZFTA, ZFTRAF1, ZFYVE28, ZHX1, ZIC1, ZIC3, ZKSCAN4, ZMIZ2, ZNF121, ZNF143, ZNF148, ZNF157, ZNF160, ZNF182, ZNF197, ZNF22, ZNF226, ZNF248, ZNF25, ZNF251, ZNF254, ZNF276, ZNF277, ZNF28, ZNF292, ZNF296, ZNF318, ZNF32, ZNF324B, ZNF33A, ZNF33B, ZNF341, ZNF347, ZNF354B, ZNF354C, ZNF382, ZNF383, ZNF385B, ZNF395, ZNF397, ZNF407, ZNF415, ZNF417, ZNF432, ZNF439, ZNF441, ZNF460, ZNF48, ZNF483, ZNF493, ZNF502, ZNF525, ZNF527, ZNF534, ZNF536, ZNF540, ZNF543, ZNF546, ZNF548, ZNF550, ZNF551, ZNF552, ZNF555, ZNF564, ZNF566, ZNF567, ZNF570, ZNF589, ZNF592, ZNF598, ZNF611, ZNF621, ZNF622, ZNF623, ZNF625, ZNF654, ZNF66, ZNF660, ZNF662, ZNF680, ZNF696, ZNF70, ZNF708, ZNF721, ZNF724, ZNF732, ZNF746, ZNF750, ZNF770, ZNF783, ZNF786, ZNF789, ZNF793, ZNF804A, ZNF808, ZNF814, ZNF829, ZNF830, ZNF84, ZNF841, ZNF846, ZNF852, ZNF865, ZNF880, ZSCAN12, ZSCAN22, ZSCAN25, ZSCAN26, ZSCAN30
Column: 13104_2018_3594_MOESM2_ESM.xlsx-OutASD1C-Unnamed_85
Caption: This data is part of a large RNA-Seq repository on post-mortem human brain tissue (**3**)  Additional file 2. The constructed networks from the Parikshak et al. dataset [19]

Genes (1417): ABCB9, ABCC10, ABCD2, ABHD14A, ACAD11, ACADSB, ACBD3, ACBD6, ACOT6, ACTG1, ACTMAP, ACTR10, ACY1, ADAMTSL3, ADAT2, ADH1B, ADRA1D, AFMID, AGAP2, AGAP6, AGAP9, AGO2, AJM1, AKAIN1, AKAP13, AKAP9, AKR1B15, ALDOA, AMDHD1, AMER1, AMIGO1, AMN1, AMZ1, ANAPC13, ANGEL2, ANKLE1, ANKLE2, ANKRD11, ANKRD34C, ANKRD36B, ANKRD49, ANKRD61, ANKRD9, ANKS3, ANKS4B, ANKS6, AP1G1, AP2M1, AP3S1, AP5B1, AP5Z1, APOBEC4, APOBR, APOM, ARAP1, ARFIP1, ARHGAP1, ARHGAP12, ARHGEF12, ARID2, ARK2N, ARL10, ARL17B, ARL4A, ARL6IP4, ARLN, ARMC3, ARMCX1, ARMH4, ARNT, ARPC4, ARPC5L, ASAH2B, ASB13, ASB14, ASNSD1, ASPH, ATAD1, ATAD5, ATF6B, ATG3, ATL1, ATM, ATMIN, ATOX1, ATP5F1A, ATP5F1C, ATP5IF1, ATP5MC1, ATP5MC3, ATP5ME, ATP5MJ, ATP5MK, ATP5PD, ATP5PF, ATP5PO, ATP6V1E1, ATP6V1F, ATP6V1G2, ATP8B3, ATPAF1, ATXN1, ATXN1L, ATXN2, ATXN2L, ATXN7L3B, AURKAIP1, B3GALT4, B3GNT8, B4GAT1, BBS10, BCAS2, BCL9L, BCLAF3, BCOR, BDH1, BEX2, BLOC1S2, BMI1, BOD1, BOLA2B, BPGM, BPTF, BRD2, BRD4, BRK1, BRSK2, BSN, BUB3, C10orf105, C11orf58, C12orf75, C15orf62, C16orf54, C17orf113, C1QTNF5, C2CD2, C2CD3, C3AR1, C3orf38, C3orf49, C6orf47, C9orf72, CA8, CABLES2, CACNA1A, CACNA1B, CADM3, CALM2, CAPRIN1, CAPS2, CAPZA2, CASD1, CASP6, CASP7, CATSPERT, CC2D1A, CCDC106, CCDC120, CCDC121, CCDC141, CCDC17, CCDC171, CCDC175, CCDC183, CCDC43, CCDC71L, CCDC82, CCER2, CCNE2, CCNF, CCNH, CCPG1, CCSER1, CCT5, CD248, CD55, CDC123, CDC26, CDC42BPA, CDK12, CDK15, CDK5R2, CDKAL1, CDKN2D, CEBPG, CENATAC, CENPC, CEP120, CEP135, CEP290, CEP57, CEP63, CEP95, CERKL, CES4A, CFAP43, CFAP53, CFAP54, CFAP65, CFAP74, CFAP97D1, CFB, CGN, CHCHD1, CHCHD4, CHCHD7, CHD2, CHD7, CHID1, CHST10, CHST9, CHUK, CHURC1, CIBAR1, CIMAP1A, CIMIP6, CIP2A, CISD2, CITED4, CIZ1, CLCF1, CLDN20, CLDN34, CLTB, CLVS2, CMKLR1, CMPK1, CMTR2, CNGA1, CNKSR2, CNNM3, CNOT6L, CNOT7, CNTN2, CNTROB, COA3, COA5, COA7, COG5, COMMD3, COMMD6, COPRS, COPS2, COPS4, COPS7B, COPS9, CORO1B, CORO7, CORT, COX11, COX19, COX5B, COX6B1, COX6C, COX7A1, COX7A2, COX7B, COX7C, COX8A, COXFA4, CPLX3, CPSF4, CPT1B, CPTP, CRCP, CRK, CRLF3, CRTC3, CSDC2, CSGALNACT2, CSK, CSNK1E, CSNK2B, CSTPP1, CTDNEP1, CTIF, CTSO, CTSW, CUEDC1, CUL5, CUTC, CUX1, CWC15, CWF19L2, CX3CR1, CXCL5, CYB5A, CYC1, CYCS, CYSLTR2, CYTL1, DBNDD2, DBX2, DCHS2, DCUN1D4, DDB1, DDOST, DDX31, DDX42, DDX47, DDX51, DECR2, DENND2B, DENND4A, DGUOK, DIABLO, DIAPH2, DIP2A, DIP2C, DIRAS1, DISP2, DLAT, DMAC1, DMPK, DNAJC21, DNAJC24, DND1, DNLZ, DNMT1, DNPEP, DONSON, DPM3, DRC3, DRC8, DSTN, DTD1, DTX1, DUOX1, DUSP11, DUSP26, DUSP8, DYNC2H1, DYNLT3, E2F6, EBP, ECHS1, ECI2, EDC3, EEF1A1, EEF1AKMT3, EEF2, EFCAB13, EGLN1, EHBP1L1, EI24, EID1, EID3, EIF2S2, EIF3M, EIF4A2, EIF4ENIF1, EIF6, ELMOD2, ELOA2, EMC10, EMC4, ENDOD1, ENKD1, ENOPH1, ENTPD4, EP400, EPCIP, EPG5, EPRS1, ERCC6L, ERCC6L2, ERO1A, ERVH48-1, ERVW-1, ESD, ESR2, ESRRA, EVL, EXOC2, EXOC7, EXOSC4, EXOSC6, EYS, F2, F8, FAM133B, FAM151A, FAM171B, FAM174A, FAM174C, FAM187A, FAM193A, FAM199X, FAM204A, FAM216A, FAM217B, FAM221B, FAM222B, FAM227A, FAM241A, FAM3C, FANCA, FANCF, FARSA, FASTKD5, FAT4, FAU, FBLL1, FBRS, FBXL6, FBXO34, FCHO2, FES, FGF13, FGF17, FIS1, FLRT2, FMN1, FN3K, FOLR2, FOXJ3, FPR1, FRMPD2, FSIP2, FTCDNL1, FUCA1, FUNDC2, FUT1, FXN, G3BP2, GAA, GABRB2, GAD2, GADD45GIP1, GAK, GALNS, GAPVD1, GARIN1A, GARIN6, GARNL3, GDPD1, GET3, GGA3, GGTA1, GHITM, GIMAP8, GJD2, GK3, GKAP1, GLIPR1L1, GLIPR1L2, GLMN, GLO1, GLRX5, GLUD2, GMFB, GNMT, GNPDA2, GOLM2, GPATCH4, GPD1L, GPM6A, GPR160, GPR171, GPR22, GPR34, GPR52, GPR82, GPR85, GPRASP1, GPRASP2, GPRIN1, GPX2, GREB1, GRIN2C, GSAP, GSTA4, GSTK1, GSTO1, GTF2A1, GUK1, GUSB, H2AC20, H2AZ1, H4C11, HACD4, HAUS2, HAUS6, HAX1, HDAC3, HECTD3, HEMK2, HEPN1, HERC4, HES7, HGS, HIGD1A, HINFP, HINT1, HIPK4, HLA-DPA1, HLA-E, HMGB1, HMGB2, HNRNPH2, HNRNPUL2, HROB, HS3ST4, HSF1, HSPA13, HTD2, HTR3E, HTT, ICE1, IDH3A, IER3IP1, IFIT1B, IFIT5, IFNAR2-IL10RB, IFT140, IGFL4, IGHMBP2, IGIP, IHO1, IKZF4, IL16, IL1RAPL2, ILF2, ILRUN, IMP3, IMPA1, INPP5B, INSYN2B, INTS1, INTU, IP6K1, IRF7, ISCA1, ISCA2, ISCU, ITM2B, ITPRIPL2, ITSN1, ITSN2, IWS1, JMJD1C, JRK, JTB, KAZN, KBTBD2, KBTBD3, KBTBD6, KCNMB3, KCNQ4, KCNT2, KCTD12, KDM2A, KDM4B, KGD4, KHDC4, KIAA1143, KIAA1328, KIF5B, KIFBP, KIFC2, KLHL28, KLHL34, KLHL9, KMT2B, KNDC1, KPNA4, KRTCAP3, KSR1, KSR2, L1CAM, L1TD1, L3MBTL1, LACTB2, LAMP1, LAMTOR4, LANCL1, LAT, LATS1, LCA5L, LCMT2, LCNL1, LENG8, LEO1, LETM2, LGALS4, LIN7C, LMAN2, LMBRD2, LMTK3, LNP1, LNPK, LOC124900286, LOC124900467, LOC730098, LPIN1, LPL, LPP, LRBA, LRCH3, LRFN3, LRG1, LRIT3, LRP11, LRPPRC, LRRC10B, LRRC34, LRRC37A3, LRRC37B, LRTM2, LSM3, LSM4, LSM8, LTAP1, LURAP1, LY6G5B, LYPLA1, MAB21L3, MAGEF1, MAGEH1, MAGI2, MALT1, MAML1, MAMSTR, MAN1A2, MANEA, MAOA, MAP6D1, MAP7D2, MAPK15, MAU2, MBD5, MC1R, MCM3AP, MCPH1, MCRIP1, MCRS1, MDP1, MEAF6, MECP2, MED7, MESD, METTL15, METTL25B, MFN1, MGAM, MGAT5B, MICOS13, MIDEAS, MIDN, MIER1, MIER3, MIOS, MIS12, MLXIP, MMADHC, MMUT, MOAP1, MORC2, MPC2, MPHOSPH8, MRFAP1L1, MROH1, MRPL11, MRPL13, MRPL27, MRPL30, MRPL40, MRPL42, MRPL44, MRPL50, MRPL54, MRPL57, MRPS12, MRPS16, MRPS17, MRPS18B, MRPS6, MRPS7, MRTFA, MS4A4E, MSANTD4, MSRA, MSS51, MST1, MTCL1, MTCL2, MTDH, MTF2, MTHFD2L, MTM1, MTMR6, MTOR, MTX2, MUC20, MYD88, MYO18A, MYSM1, MYT1L, MZT2B, N4BP2L2, NAA15, NAA16, NAA30, NAA38, NAA80, NACA, NAE1, NAIP, NANP, NAP1L4, NAP1L5, NARF, NBR1, NCKAP5, NCOR2, NDST2, NDUFA11, NDUFA12, NDUFA13, NDUFA5, NDUFA6, NDUFA8, NDUFAF1, NDUFAF8, NDUFB3, NDUFB5, NDUFB8, NDUFB9, NDUFC2, NDUFS4, NECAP2, NEDD8, NEGR1, NEURL1B, NEUROG2, NFIC, NGRN, NHSL2, NIBAN3, NIF3L1, NIPA2, NIPAL4, NIPBL, NKAIN3, NODAL, NOLC1, NOVA2, NPEPPS, NPHP4, NPIPA1, NPIPA7, NPIPB11, NPIPB2, NPIPB4, NPIPB5, NPIPB8, NPLOC4, NPM1, NRBF2, NRBP2, NRIP1, NRIP3, NSD1, NSMCE1, NSUN3, NSUN6, NT5DC1, NTAQ1, NTN5, NUDCD2, NUDT21, NUP214, NUP35, NUTM1, NUTM2G, NXF1, NXPH2, OBI1, OMA1, OMP, OPA1, OR2AE1, ORMDL1, PABPC4L, PACRGL, PACS1, PAFAH1B2, PAIP1, PAIP2, PAK4, PAQR4, PARD3, PBOV1, PBX2, PCBP2, PCDH12, PCDHA7, PCDHAC2, PCDHB9, PCDHGA1, PCDHGA10, PCDHGA11, PCDHGA3, PCDHGA5, PCDHGA7, PCDHGB3, PCF11, PCGF3, PCLO, PCMTD1, PCMTD2, PCP4, PCP4L1, PCSK1, PCYT2, PDCL, PDHB, PDIK1L, PDZD11, PEF1, PEG10, PELI3, PELP1, PEX26, PFDN5, PGA5, PGAM5, PHB1, PHB2, PHC3, PHF19, PHF6, PHLDA3, PHYKPL, PI4K2A, PI4KA, PIANP, PIGG, PIGK, PIGP, PIGX, PIK3CD, PIK3R5, PINK1, PIP4P2, PIP5K1C, PISD, PJVK, PKD1L2, PKIA, PKIB, PKMYT1, PKNOX1, PLCL2, PLCXD1, PLEKHA6, PLEKHG4B, PLEKHM1, PLEKHM3, PLSCR3, PLXNB2, PLXNB3, PNISR, PNMA8A, PNPLA2, PNRC2, PODNL1, POFUT4, POGZ, POLE, POLL, POLR2K, POM121, POMZP3, POP7, POU5F2, PPFIA3, PPIA, PPIAL4G, PPIB, PPIG, PPIL1, PPIP5K2, PPP1CB, PPP1R35, PPP1R3E, PPP4R1, PPT1, PRDM2, PRELID1, PREPL, PRIMA1, PRKAA1, PRKAR1A, PRKRA, PRMT7, PRNP, PROB1, PROCA1, PROS1, PRPF18, PRR12, PRR15L, PRR3, PRR36, PRRC2A, PRRT2, PRSS53, PSAP, PSG1, PSG11, PSG7, PSMA5, PSMB4, PSMB6, PSMB7, PSMC2, PSMC3, PSMG4, PSTK, PTDSS1, PTEN, PTMA, PTRH1, PURA, PUS10, PUS7L, PVALEF, PYM1, QTGAL, QTRT1, R3HDM4, RAB39B, RAB3C, RAB40C, RAB4A, RABGGTB, RABL2A, RABL3, RAD54L2, RADIL, RAN, RANBP10, RANBP6, RAP2A, RASEF, RAVER1, RBM26, RBM33, RBPMS, REEP3, REPS1, RESF1, RFWD3, RGL4, RGP1, RGPD4, RIMS2, RITA1, RNASE10, RNF123, RNF169, RNF181, RNF213, RNF220, RNF222, RNF41, RNF44, RNLS, RPL13A, RPL14, RPL15, RPL17, RPL23, RPL23A, RPL24, RPL26, RPL27, RPL29, RPL35, RPL35A, RPL36, RPL37, RPL37A, RPL4, RPL41, RPL7A, RPL8, RPL9, RPLP2, RPN1, RPP30, RPRD2, RPS10-NUDT3, RPS11, RPS12, RPS14, RPS15A, RPS18, RPS23, RPS27A, RPS3A, RPS7, RPS8, RPS9, RPTOR, RSL24D1, RUFY1, RUMY1, RUSC2, RXRA, S100P, S1PR3, SAC3D1, SACM1L, SAMD4B, SAP130, SAPCD1, SARAF, SCAF4, SCAF8, SCAI, SCAND3, SCUBE2, SDAD1, SDF2, SDHB, SEC24B, SEC24C, SELENOF, SELENOH, SELENOI, SELENON, SELENOT, SELENOW, SEMA3E, SENP2, SEPTIN2, SEPTIN7, SERINC1, SETD1B, SETD4, SETD5, SF1, SF3B5, SF3B6, SFMBT1, SH3BGRL2, SHANK3, SHISA9, SHTN1, SIMC1, SIN3A, SIN3B, SIRAL1, SIVA1, SIX5, SKA2, SKI, SKIC2, SLAMF8, SLC10A5, SLC14A2, SLC18A2, SLC19A1, SLC25A36, SLC25A42, SLC25A46, SLC29A2, SLC31A1, SLC35E2B, SLC35F6, SLC38A10, SLC39A10, SLC39A6, SLC41A2, SLC4A5, SLC8A1, SLC9A4, SLC9A6, SLITRK5, SLTM, SLX4, SMC6, SMG1, SMG8, SMIM12, SMIM13, SMIM26, SMIM5, SMTNL1, SMURF1, SMYD4, SNAPC3, SNAPC4, SNRNP48, SNRPD1, SNTB2, SNX2, SOCS5, SOD1, SON, SOWAHA, SPAAR, SPACDR, SPAG16, SPATA13, SPATA31C1, SPATC1, SPDYE21, SPDYE3, SPINK9, SPRN, SRC, SRGAP1, SRGAP2B, SRGAP3, SRP72, SRP9, SRPRA, SRRM2, SRRM3, SRRM4, SRRM5, SRSF10, SRXN1, SSC5D, SSH2, SSNA1, SSR2, SSR4, STH, STIMATE-MUSTN1, STOML2, STRC, STT3B, STX19, STXBP5, SUCLG2, SUFU, SULT1A2, SULT1A3, SUSD5, SV2B, SVIP, SYCE2, SYCP2, SYF2, SYNM, SYNPO2, SYT12, SYT3, SZT2, TACC2, TAMM41, TAPT1, TAS2R30, TASOR, TATDN1, TBC1D24, TBC1D2B, TBC1D8B, TBC1D9B, TBCD, TBL1XR1, TCEAL1, TCEAL3, TCEAL8, TCTA, TCTN2, TEAD1, TEFM, TEKTIP1, TENT5C, TERF1, TERF2IP, TEX10, TEX264, TFAP2E, TGM2, TGS1, THAP12, THAP2, THEM4, THNSL1, THRSP, TIAL1, TIGD2, TIMM8B, TIPE1, TIPRL, TJAP1, TLCD3A, TM2D2, TM6SF1, TM9SF2, TMC3, TMEM120A, TMEM145, TMEM158, TMEM183A, TMEM184B, TMEM201, TMEM212, TMEM238L, TMEM240, TMEM256, TMEM259, TMEM45A, TMEM50A, TMEM63C, TMEM64, TMEM70, TMEM81, TMEM86B, TMPPE, TMPRSS12, TNFRSF25, TNK1, TNXB, TOMM6, TOPORS, TPCN1, TPI1, TRA2A, TRA2B, TRAPPC11, TRAPPC6B, TRIAP1, TRIM33, TRIM4, TRIM59, TRIM73, TRMT10B, TRMT112, TRRAP, TSC1, TSFM, TSPAN3, TSPAN5, TSPYL1, TSSC4, TTC13, TTC4, TTC7B, TUBB, TUBB3, TUFM, TUSC1, TWF1, TXNL4A, TXNRD2, TXNRD3, TYW2, TYW5, UBA3, UBAP1L, UBAP2L, UBE2F, UBE2G1, UBE2O, UBE2V1, UBL3, UBL5, UBL7, UBN2, UBR3, UBXN1, UCHL1, UCKL1, UHMK1, UMODL1, UPF2, UQCRFS1, UQCRHL, UROD, UROS, USP49, USP8, UTP11, UTP14C, VAMP2, VASN, VBP1, VCPIP1, VDAC1, VIRMA, VMA21, VPS25, VPS53, VSNL1, WASF2, WDPCP, WDR24, WDR33, WDR73, WDR93, WFIKKN1, WIPF2, WNK2, WNT2B, WRN, XPOT, YLPM1, YRDC, YTHDF2, YWHAB, ZBED5, ZBED6, ZBED8, ZBTB10, ZBTB14, ZBTB26, ZBTB38, ZBTB48, ZBTB6, ZBTB8A, ZC3H11D, ZCCHC14, ZDHHC16, ZDHHC18, ZFHX2, ZFP41, ZFP82, ZFYVE9, ZHX1, ZHX3, ZIC4, ZKSCAN5, ZMAT2, ZMYM3, ZNF107, ZNF121, ZNF141, ZNF154, ZNF160, ZNF169, ZNF17, ZNF181, ZNF197, ZNF223, ZNF230, ZNF234, ZNF24, ZNF251, ZNF254, ZNF28, ZNF283, ZNF285, ZNF292, ZNF296, ZNF316, ZNF318, ZNF324B, ZNF334, ZNF335, ZNF33A, ZNF33B, ZNF34, ZNF347, ZNF354B, ZNF384, ZNF385B, ZNF397, ZNF407, ZNF420, ZNF43, ZNF438, ZNF444, ZNF469, ZNF480, ZNF493, ZNF518B, ZNF525, ZNF526, ZNF527, ZNF543, ZNF547, ZNF550, ZNF552, ZNF555, ZNF559, ZNF561, ZNF564, ZNF566, ZNF567, ZNF587B, ZNF592, ZNF598, ZNF623, ZNF628, ZNF652, ZNF655, ZNF66, ZNF660, ZNF662, ZNF664, ZNF678, ZNF69, ZNF703, ZNF736, ZNF770, ZNF772, ZNF791, ZNF808, ZNF814, ZNF829, ZNF844, ZNF845, ZNF846, ZNF891, ZNG1C, ZSCAN30, ZSWIM8, ZYG11B, ZYX
Column: 13104_2018_3594_MOESM2_ESM.xlsx-OutASD1C-Unnamed_89
Caption: This data is part of a large RNA-Seq repository on post-mortem human brain tissue (**3**)  Additional file 2. The constructed networks from the Parikshak et al. dataset [19]

Genes (21): ARHGAP44, ARHGEF11, ATRAID, BSCL2, CHMP1B, EEF1A2, LHFPL4, LNX1, LRRC47, LZTS3, MAPK8IP3, MMP24, MT1M, PODXL2, PPP1R21, PRR12, S100A13, SV2A, TUBB, WRNIP1, ZNHIT1
Column: 13104_2018_3594_MOESM5_ESM.xlsx-Sheet1-IQSEC2
Caption: enriched for endocytosis pathway in both the Parikshak et al. dataset [19] (FDR = **5**)  Additional file 5. The list of the combined set of target genes of PPP1R3F

Genes (21): ACTR1B, ATP6V0E2, ATRN, BRINP1, FAM131B, HSD3B7, JAKMIP1, LRP3, NGEF, PARD6A, PINK1, POLDIP2, RAI1, RBFOX2, RBPJ, RGS7, RPL12, RTN4R, SMIM10L2B, SMPD3, ZDHHC8
Column: 13104_2018_3594_MOESM5_ESM.xlsx-Sheet1-PDF
Caption: enriched for endocytosis pathway in both the Parikshak et al. dataset [19] (FDR = **5**)  Additional file 5. The list of the combined set of target genes of PPP1R3F

Genes (19): CALM3, DHRS3, DLG4, DOCK3, DPH1, FHIP2B, GALNT11, GIPC1, GRK5, HLA-A, KCTD1, MAPK8IP2, PFAS, S100B, STMN3, SYT3, TLE5, TNFRSF10D, UNC5A
Column: 13104_2018_3594_MOESM5_ESM.xlsx-Sheet1-DCXR
Caption: enriched for endocytosis pathway in both the Parikshak et al. dataset [19] (FDR = **5**)  Additional file 5. The list of the combined set of target genes of PPP1R3F

Genes (19): AJM1, BAG6, CLSTN3, DGCR2, DPY19L3, GDAP1L1, GLYR1, KCNH2, PACSIN1, PPP2R1A, PRDX1, PTGR2, RPS19, RUSF1, SLC44A2, TMEM240, VPS28, VPS4A, ZFYVE28
Column: 13104_2018_3594_MOESM5_ESM.xlsx-Sheet1-IRF2BP1
Caption: enriched for endocytosis pathway in both the Parikshak et al. dataset [19] (FDR = **5**)  Additional file 5. The list of the combined set of target genes of PPP1R3F

Genes (20): ABHD14B, AGTRAP, CAMTA2, CHMP2A, CIB1, EDC4, FARSA, GRIP2, GSTP1, MAP2K2, MBD3, PGAM1, PSMD3, RAB35, RIT1, SPTBN4, TMEM151B, TUBA8, TXN2, YDJC
Column: 13104_2018_3594_MOESM5_ESM.xlsx-Sheet1-GGT7
Caption: enriched for endocytosis pathway in both the Parikshak et al. dataset [19] (FDR = **5**)  Additional file 5. The list of the combined set of target genes of PPP1R3F

Genes (19): ACTL6B, DAGLA, GBF1, KIFC2, LRATD1, LYSMD1, PDXP, PITPNM1, PLEKHG5, PRPF19, RELL2, RETREG2, RFXANK, RPL27A, SYNGR3, TLNRD1, UCHL5, WASF1, ZNF48
Column: 13104_2018_3594_MOESM5_ESM.xlsx-Sheet1-TTC5
Caption: enriched for endocytosis pathway in both the Parikshak et al. dataset [19] (FDR = **5**)  Additional file 5. The list of the combined set of target genes of PPP1R3F

Genes (19): ABHD16A, AMN1, APBB1, ARPC1A, BCL7A, CDKN2D, CEND1, CITED2, COPS9, CPLX2, HABP4, IFI35, IQSEC3, MAP3K12, ROM1, RPL36, RPS12, SLC22A17, TRIM3
Column: 13104_2018_3594_MOESM5_ESM.xlsx-Sheet1-CASKIN1
Caption: enriched for endocytosis pathway in both the Parikshak et al. dataset [19] (FDR = **5**)  Additional file 5. The list of the combined set of target genes of PPP1R3F

Genes (20): AP2A1, APBA2, BST2, CAMK2N2, ENO2, FTL, KLC2, MPPED1, NOC2L, NOMO2, PM20D2, RHOC, RUSC2, SH3GLB2, SNU13, SPRYD3, STXBP1, SYNDIG1, TSC22D4, UBE2M
Column: 13104_2018_3594_MOESM5_ESM.xlsx-Sheet1-EHD3
Caption: enriched for endocytosis pathway in both the Parikshak et al. dataset [19] (FDR = **5**)  Additional file 5. The list of the combined set of target genes of PPP1R3F

Paper: PMC6050725 (part 8 of 8)
